Gene lists read by software from the paper's tables and supplementary files (Rummagene). Names were converted to human gene symbols, whatever the organism studied; row order is not kept.

Genes (8): ARF6, RAB27A, RAB27B, RAB32, RAB38, RALA, RALB, RRAS2
Column: iplt-30-1535703.nxml--Effect_on_granule_count_content_secretion
Caption: the last two decades, particularly through research with genetic manipulation in animal models (see **Table I**)  Summary of small GTPases discussed in this review. Mouse models are described, unless otherwise stated. Studies using pharmacological inhibitors or permeabilised platelet systems are not includedGeneRAB27ARAB27BRAB38RAB32ARF6RALARALBRRAS2

Paper: PMC6406208
